Gene lists read by software from the paper's tables and supplementary files (Rummagene). Names were converted to human gene symbols, whatever the organism studied; row order is not kept.

Genes (20): C8orf33 COL22A1 EIF3H FAM91A1 KCNK9 KLHL38 LY6E MED30 PLEC PSCA PTK2 RNF139 SACK1H ST3GAL1 TAF2 TATDN1 TNFRSF11B TRAPPC9 UTP23 ZNF34
Column: PATH-265-408-s001.docx-0-FAM83A

Genes (19): ARC CHRAC1 DENND3 EEF1D GRINA HSF1 LY6D MAL2 MTBP NRBP2 PHF20L1 RAD21 SAMD12 SQLE TMEM65 TRIB1 TYW2 ZFP41 ZNF707
Column: PATH-265-408-s001.docx-0-FBXO32

Genes (19): DERL1 DSCC1 EFR3A EXT1 FOXH1 KHDRBS3 NSMCE2 POU5F1B RPL8 SLC39A4 SLC45A4 SNTB1 TSNARE1 ZHX2 ZNF250 ZNF251 ZNF623 ZNF696 ZNF7
Column: PATH-265-408-s001.docx-0-TOP1MT

Paper: PMC11880967
